Paper: PMC12243868
Gene lists read by software from the paper's tables and supplementary files (Rummagene). Names were converted to human gene symbols, whatever the organism studied; row order is not kept.

Column: ijmsv22p2896.nxml-Table_1-Gene
Genes (6): ACE FGF2 IGF1 IL17A IL6 TLR4
